Source: Rummagene, which extracts columns of genes from supplementary tables. Genes are given as human symbols even where the study used another organism, and not in the table's order.

Genes (784): GABARAP HSP90B1 PAXX TC2N GSTP1 SH3BGRL3 HCK REL ITM2A TTC38 RHOC NAMPT SMCHD1 MCM5 FCER1A CLIC3 JUNB BIRC3 RESF1 RNF19A ZNF688 SUB1 SIRPG PTCRA DDX6 KLF6 KLRK1 USP15 RGS1 RPL18 NUSAP1 C12orf57 C1orf56 PLP2 SESN3 NCAM1 PLD4 SLC2A3 CST7 HINT1 CLDND1 GPR183 PLAUR SERTAD1 MAX LST1 TSC22D1 TAGAP NRGN RUFY1 ANKRD12 HLA-DOB CD3E BCL2A1 MAP1A CXCR6 HLA-DPB1 MS4A7 AREG BIRC5 PECAM1 SPTSSB MX1 TCF7 TCL1A PLAC8 TRIM58 TKT AIF1 TBC1D4 CBLB RPL21 PTGER4 TK1 RNF213 CD6 ATP5F1D NCF1 CLEC4C MPP1 CTSW RPS13 VSIR NT5C3A WARS1 RBM39 LGALS3 H1-10 TUBA4A CCDC88A HERC5 CSTA HERPUD1 GNG2 IRF4 SLC4A10 TOP2A RPL39 SELL CXCL8 ZNF292 CAPG YWHAQ CCL3 CLEC12A RNF125 CMTM5 CALHM6 ZFP36 HCST PPP1R15A TSHZ2 PTTG1 TXN IER2 CD82 MT-ATP8 TGFBI RGS10 PDE4B CD8B SNX9 GMFG SYTL3 ATP5MG SEPTIN6 NIBAN3 NPM1 MS4A6A C1orf162 PTGDS G0S2 RPS4Y1 ABHD17A FLNA CYB561A3 S100A8 H3C10 JAK1 SERPINA1 NOSIP ATF7IP GNPTAB CMC1 CFD HMGB2 NASP HBB TTC39C SMC4 CTSS BRI3 GBP5 RACK1 SYNGR1 HLA-DQA1 MAFB TUT4 NR4A2 CYBB NELL2 TAMALIN DUSP2 HBA2 GNG7 PTGDR TPT1 TMSB4X PARP9 USHBP1 TSPO S100A4 S100A12 AP1S2 TNFAIP3 PLAAT4 EEF2 VCAN H1-4 COPS9 CNN2 RPLP0 FCER1G ITK LRRC25 CCR7 S100A10 CXCR4 APP NCF2 MYADM LRRC26 TNFRSF13C MZB1 PDE4D IL3RA MEF2C XAF1 GBP1 CPVL NFKBIA PTPRC SEC11C DUSP1 TRIR LYN ITGB1 NCOR2 TREML1 IFI44L HLA-DRB5 RPL35A EML4 DUT SPON2 ASCL2 MCUB PSAP DMTN CTSA CD3G HLA-DMB TIPARP LY86 CD14 DPP4 ITGB2 OAS3 CENPM JAML IRF7 CD37 ERN1 FCN1 TRADD HLA-DQA2 PELI1 STK17A ACTB FUS RPL32 EEF1B2 F13A1 GRN ZEB2 TMEM176B FOXP1 ILK PPP2R5C IRF8 FCGR3A FGF23 LTB BCLAF1 STAT4 APOBEC3A MPEG1 FCRLA MAML2 RPL19 RGS18 HSPB1 MYOM2 RNF130 GSN KLRG1 SYTL2 TNFRSF4 CSRNP1 SIT1 ESAM CD247 SH2D1A CX3CR1 CEMIP2 MCM7 LYAR PRF1 LAG3 STMN1 CDKN1C PYHIN1 GSTK1 H1-2 IGLL5 HVCN1 RNF11 RPL13A TUBA1B RAC2 FPR1 TUBB4B LYZ MICOS10 SLC38A1 COTL1 NKG7 SLFN5 ATP5F1A KIR2DL4 PFN1 RPS20 MT1E CXCR3 CTLA4 GRAP2 CD40 TNFSF13B KAT7 PTPN18 RPS5 CD2 HMOX1 SYNE1 CLEC7A RPS25 CD22 ARID5B ATP5F1E CD72 LGALS2 SUSD3 MKI67 SEPTIN9 LITAF PMAIP1 TIMP1 EIF2AK2 DEK FCER2 FXYD2 GAPDH PGM2L1 ZNF385A NAPSA PGRMC1 NKTR IL32 SHMT2 UBE2J1 RPS15A NPC2 IFIT3 C12orf75 SAMHD1 H2AC6 LILRA5 IFI44 FCMR PDCD4 CD83 SEPTIN1 SARAF LEPROTL1 RPSA ATP5IF1 CD24 CYBA RNASE6 IL4R CD74 TOMM6 HELLS KLRC3 IL18RAP GADD45B NHERF1 LIMS1 RPL9 KLF2 CLU PIK3IP1 EOMES PPBP EIF4A1 ZBTB16 ETS1 LILRA4 GPX1 SAT1 SF1 FCRL1 ATP5MC2 KIR2DL3 FCGRT GYPC ABLIM1 APOBEC3G FAM107B UTRN SH2D2A COBLL1 TYMS PLPP5 AQP3 SWAP70 PASK IL2RB ANXA5 TLN1 IGSF6 CTSH PRKCH CD84 ZFP36L2 LGALS1 IDH2 NCOA4 PRSS23 ACRBP RPL13 THEM4 BCL11A RALGPS2 PCNA CD28 TYMP RPL27A FERMT3 RBP7 IL7R C1orf21 MAP3K8 CSF1R RPS18 CD69 CRIP1 TTN TYROBP FTL EPHX2 STX7 PI16 NPDC1 VIM SPI1 ITM2C EPB41 TXNDC5 CSF3R RPL34 H2BC11 IFI30 LCP1 CD27 RCSD1 HOPX CD99 NFKBID NR4A1 TPM4 B4GALT1 HMGN2 PDLIM1 OAS1 BTG2 EAF2 CCR6 NOP53 FYN ICOS ZNF683 TMEM123 RPL30 CDC14A SLBP AKAP19 ID2 DUSP6 PDE3B RORA CCL4L2 PARP8 VCL STAM JUN GZMB IGFBP7 NCR3 LILRB2 TIGIT CD1C GZMA GP9 TESPA1 CD79B CD52 NFKBIZ PDGFA FOXP3 NSD3 SCT BHLHE40 RPS4X SPARC VPREB3 EEF1A1 BACH2 SERINC5 TUBB IRF1 MT1X TCF7L2 ZC3H12A SATB1 CUX1 BANK1 CCL4 FGFBP2 CD63 PTPRCAP DGKA GIMAP7 EVL SPIB LCK AHNAK GPR65 ZNF331 ANXA2 HSPA5 CD5 ALOX5AP CDKN1A ISG15 S100A9 IL10RA TLE5 PTPRS ISG20 ACTN1 RPS29 H2AZ1 RPA3 HLA-DQB1 COX8A MPIG6B GNLY ALDH2 SKAP1 ADGRG1 LIME1 SLC25A5 IFITM1 TNRC6B TMEM40 SERPINF1 TENT5C UGCG DERL3 ARHGAP15 TPM2 SOX4 XCL1 MAP3K7CL SPTBN1 MT2A ACTG1 MYO1F ADK RGCC CLSPN EZR ZBTB38 SH2D1B CCL5 CD79A DDX39A PTMS FLT3LG GBP2 TRIM22 CENPF CD300A TSPAN13 GZMK INPP4B CST3 AFF3 IFI6 MNDA CARHSP1 SELENOK RPS8 SPOCK2 CLDN11 RGS2 FTH1 PPP1R14B ELOB MAFF HMGB1 RPL7 SNX29 LEF1 KCTD12 XCL2 TNFRSF17 CD19 HLA-DPA1 CLEC10A TXK TRABD2A ADAM28 SRGN RPS21 S100A6 TCF4 PILRA AMFR OST4 BLK STXBP2 PRKAR2B POU2AF1 SNRPB CAMK4 MT-ATP6 ARL4C CFP CEP78 APMAP PF4 C5AR1 EPSTI1 ANXA1 SYNE2 SNX2 PDIA3 RPS3A S1PR4 ITGA2B FCRL6 IL2RA PATL2 LAIR2 KLRB1 GIMAP4 KLRC2 HSH2D H2AC13 CD3D FYB1 IKZF2 S100A11 TNFAIP2 S100B MS4A1 CAVIN2 DENND4A STAT1 RPS2 LRRN3 RNASET2 GNG11 FKBP11 WDR74 IL6ST HLA-DMA RPL31 DNAJB1 RTKN2 H4C3 TOB1 DDIT4 AKR1C3 FOS EEF1G PDIA4 LAT RSAD2 RPS17 RPS12 S1PR5 RPL4 DNASE1L3 MMD TRAF4 ARPC5L RPL11 MT-ND4L PIM2 GZMM CDC25B CD68 LYPD2 TSC22D3 RCAN3 FHIT LILRB4 RPL17 MACF1 PLBD1 RBIS IFITM3 APLP2 MYC CD81 LDHB CD36 RIPOR2 KLRD1 SAMD3 CD8A CXXC5 TNFRSF13B PLCG2 CD40LG MTSS1 CMPK2 IFITM2 RETN CD55 PBXIP1 ASAH1 TGFBR3 ATP5PO TNFRSF1B NUCB2 CISH JUND TUBB1 SSR4 OPTN RPL36A ADGRE5 PLEK EFHD2 MX2 KLRF1 IFIT1 GATA3 MAL DNMT1 MYL9 OAS2 CRIP2 RPS6 ATP5MJ FXYD5 RPL5 DENND2D JCHAIN PPIA ATP5MK DAAM1 LDLRAP1 TAGLN2 PTGS1 RPS23 MCM3 CCDC50 CD160 SEPTIN7 LMNA ATP5ME COL19A1 GZMH LIMD2 EIF3E BCL11B RPS27A PPIB CD7 ZBTB1 LY6E OXNAD1 KLRC1 FGL2 RPL22 PIK3R1 RPL36 H1-5 PAG1 HLA-DRB1 CFL1 HLA-DRA TRAT1 MATK RPS10 H2AZ2 RPS14 SEC61B CORO1B
Column: Table_1.xls-supplementary_table4-Unnamed_6
Caption: the 10X Genomics platform. Details about each sample and data can be found in **Supplementary Table 1**  Click here for additional data file

Paper: PMC9871912
